Paper: PMC6549758
Gene lists read by software from the paper's tables and supplementary files (Rummagene). Names were converted to human gene symbols, whatever the organism studied; row order is not kept.

Column: jpr-12-1721.nxml--NLI
Caption: 10 (worst pain imaginable/most unpleasant imaginable).35 The demographic and clinical data are summarized in **Table 1**  The clinical and demographic characteristics of people with SCIT9T3T12T10T4T5T7T8L1T11L2C7C6C4C5
Genes (9): C4A, C5, C6, C7, CD2, CD4, CD6, CYRIB, SLC25A5
